Paper: PMC6548898
Gene lists read by software from the paper's tables and supplementary files (Rummagene). Names were converted to human gene symbols, whatever the organism studied; row order is not kept.

Column: jiz069.nxml--Nested
Caption: clusters (7 nested, ie, embedded in larger clusters) and 12 transmission pairs (8 nested) (**Table 2**)  Description of Transmission Clusters in Figure 1 and Estimated OriginC4C8C3C6C9C12C10
Genes (5): C12orf57, C3, C4A, C6, C9
